Source: Rummagene, which extracts columns of genes from supplementary tables. Genes are given as human symbols even where the study used another organism, and not in the table's order.

Genes (5): DSG2, DSP, MYBPC3, MYH7, TTN
Column: v1.xml-Table_1-Gene

Paper: PMC13409379
